Gene lists read by software from the paper's tables and supplementary files (Rummagene). Names were converted to human gene symbols, whatever the organism studied; row order is not kept.

Genes (20): ALYREF, G0S2, TMEM176A, CPA3, HBM, DEFA1B, HBD, EIF5A, HBG2, LILRA5, CLC, LTF, STT3A, COPG1, CXCL8, UBE2M, ALAS2, SNRNP40, HINT3, IFI6
Column: medi-100-e27667.nxml--Unnamed_3
Caption: Based on the cutoff criteria, 47 DEMs (33 upregulated and **1**)  Top 10 upregulated and downregulated differentially expressed genes and miRNAsmRNAsHBDLTFHBG2DEFA1BCLCHBMALAS2CXCL8CPA3G0S2HINT3SNRNP40ALYREFLILRA5EIF5ASTT3ATMEM176AIFI6UBE2MCOPG1

Paper: PMC9191563
